Paper: PMC12078231
Gene lists read by software from the paper's tables and supplementary files (Rummagene). Names were converted to human gene symbols, whatever the organism studied; row order is not kept.

Column: Table1.docx-0-Gene_Name
Genes (115): AIRE, AREL1, ARIH1, ARIH2, ATG10, ATG3, ATG7, AURKA, BIRC6, CADPS2, CDC34, CRBN, CREBBP, CUL9, DCUN1D1, DCUN1D2, DCUN1D3, DCUN1D5, E4F1, EP300, FUS, G2E3, HACE1, HDAC4, HECTD1, HECTD2, HECTD3, HECTD4, HECW1, HECW2, HERC1, HERC2, HERC3, HERC4, HERC5, HERC6, HUWE1, ING4, IRF2BPL, ITCH, KAT2B, KCMF1, KCTD7, KDM2B, KMT2A, KMT2B, MALT1, MAP3K1, NAE1, NEDD4, NEDD4L, PRKN, RANBP2, RASD2, RBCK1, RCE1, RNF14, RNF144A, RNF144B, RNF19A, RNF19B, RNF216, RNF31, RWDD3, SART1, SH2D3A, SMURF2, STC1, TNFAIP3, TOM1, TRIP12, TSG101, UBA1, UBA2, UBA3, UBA5, UBA6, UBA7, UBE2B, UBE2C, UBE2D1, UBE2D2, UBE2D3, UBE2D4, UBE2E1, UBE2E2, UBE2E3, UBE2F, UBE2G1, UBE2H, UBE2I, UBE2J1, UBE2J2, UBE2K, UBE2L3, UBE2M, UBE2N, UBE2O, UBE2Q2, UBE2R2, UBE2S, UBE2T, UBE2U, UBE2V1, UBE2V2, UBE2W, UBE2Z, UBE3B, UBE3C, UBE3D, UBR4, UCHL1, UFC1, WWP2, ZFP91

Column: Table2.docx-0-Gene
Genes (9): ATL2, CHFR, DCAF16, FBXO8, FBXW8, MDM2, MKRN1, SOCS2, WSB1
